Gene lists read by software from the paper's tables and supplementary files (Rummagene). Names were converted to human gene symbols, whatever the organism studied; row order is not kept.

Genes (14): ATF6, BATF3, BHLHE40, ETV5, FOS, JDP2, KLF6, MITF, NFE2, NFKB1, NFKB2, RELA, SREBF1, TFEB
Column: v1.xml-Table_1-Motif_Name

Paper: PMC9771864
